Paper: PMC12307575
Gene lists read by software from the paper's tables and supplementary files (Rummagene). Names were converted to human gene symbols, whatever the organism studied; row order is not kept.

Column: 41598_2025_Article_13337.nxml-Table_7-Gene_Stable_ID; 41598_2025_Article_13337.nxml-Table_7-Gene_Name
Genes (7): GALNT6, ITGB3, KIF16B, MAML3, MCL1, PITPNM3, PKDCC
